Paper: PMC8984188
Source: Rummagene, which extracts columns of genes from supplementary tables. Genes are given as human symbols even where the study used another organism, and not in the table's order.

Column: fphar-13-837889.nxml--Antigen
Caption: Potential targets and current antibodies under development are summarized in Figures 1–4 and **Table 1**  Melanoma cell related markers in bispecific antibody pre-clinical trialsCSPG4MC1RRANKLDR5MCSPB7-H3CD43sHER2MICAGlycoprotein 100MDM2
Genes (8): CD276 CSPG4 ERBB2 MC1R MDM2 MICA TNFRSF10B TNFSF11
